Gene lists read by software from the paper's tables and supplementary files (Rummagene). Names were converted to human gene symbols, whatever the organism studied; row order is not kept.

Genes (19): AAGAB, ABCA12, AQP5, ARHGEF7, CARD14, CASP1, COL7A1, DSG1, DSP, DST, GTF2H3, KRT1, KRT16, KRT9, LORICRIN, POLD3, PTGES3, SERPINA12, ST13
Column: jamadermatol-e244824.nxml-Table_2-Gene

Genes (5): AAGAB, AQP5, DSG1, KRT16, KRT9
Column: jamadermatol-e244824-s001.pdf-0-Gene

Genes (10): ARHGEF7, CASP1, GTF2H3, GTF2H4, ID1, POLD3, PTGES3, ST13, TUFM, ZNF398
Column: jamadermatol-e244824-s001.pdf-0-Unnamed_0

Genes (13): AAGAB, ABCA12, AQP5, CARD14, COL7A1, DSG1, DSP, DST, KRT1, KRT16, KRT9, LORICRIN, SERPINA12
Column: jamadermatol-e244824-s001.pdf-6-Gene

Genes (9): ATP2A2, COL14A1, COL20A1, DSP, JUP, KRT17, KRT9, SERPINB7, WNT10A
Column: jamadermatol-e244824-s001.pdf-7-Unnamed_1

Paper: PMC11618570
